Paper: PMC4551935
Source: Rummagene, which extracts columns of genes from supplementary tables. Genes are given as human symbols even where the study used another organism, and not in the table's order.

Column: gkv703.nxml--Transcriptional_regulator
Caption: and TGF-β, have been shown to bind a promoter located 1.5–5kb upstream of hsa-miR-183 (87,98,1**2**)  Transcriptional regulators of the miR-183 clusterMYCNHDAC2SREBP2cMAFSP1ZEB1β-CATENIN/ TCF4/LEFEVI1p53TGFβ (via SMAD2 / SMAD4)FOXP3
Genes (7): FOXP3 HDAC2 MECOM MYCN SP1 SREBF2 ZEB1
